Paper: PMC11428150
Source: Rummagene, which extracts columns of genes from supplementary tables. Genes are given as human symbols even where the study used another organism, and not in the table's order.

Column: supplementary_data_s1_elad041.xlsx-SNP-Isoform-Isoform
Genes (64): ADPRM, AFF3, AFTPH, ARL6IP4, ATG12, CABYR, CALU, CAMKK1, CD46, CHCHD3, CPNE5, CYP2D6, CYP2D7, DAPK1, DCXR, DDHD2, DDX24, DLAT, EMP3, FLOT1, FOSL2, GIT2, GRIPAP1, GRK6, GSK3A, IFT74, IFT80, KCNAB1, KDM4C, KLC1, MAGED4B, MAP2K1, MAPRE2, MCM5, MOB3C, NKTR, NPEPL1, OCRL, OFD1, PACSIN2, PIGK, PJA1, PPME1, PPP3CA, PRPF31, RAP1GAP, RARB, RBM12, RMC1, RND3, SEC31A, SHQ1, SPNS1, SULT4A1, TEF, TIMM8B, TOPORS, TRAPPC6B, TTPAL, USP33, VPS45, WDR26, WNT5A, ZNF2

Column: supplementary_data_s1_elad041.xlsx-Isoform-Marker-Isoform; supplementary_data_s1_elad041.xlsx-Isoforms-Gene_name
Genes (63): ADPRM, AFF3, AFTPH, ARL6IP4, ATG12, CABYR, CALU, CAMKK1, CD46, CHCHD3, CPNE5, CYP2D6, CYP2D7, DAPK1, DCXR, DDHD2, DDX24, DLAT, EMP3, FLOT1, FOSL2, GIT2, GRIPAP1, GRK6, GSK3A, IFT74, IFT80, KCNAB1, KDM4C, KLC1, MAGED4B, MAP2K1, MAPRE2, MCM5, MOB3C, NKTR, NPEPL1, OCRL, OFD1, PACSIN2, PIGK, PJA1, PPME1, PPP3CA, RAP1GAP, RARB, RBM12, RMC1, RND3, SEC31A, SHQ1, SPNS1, SULT4A1, TEF, TIMM8B, TOPORS, TRAPPC6B, TTPAL, USP33, VPS45, WDR26, WNT5A, ZNF2

Column: supplementary_data_s1_elad041.xlsx-Marker-Phenotype-Marker
Genes (16): AKT1, BCL2L1, BRAF, ENO2, GAD1, GAD2, GRB2, GRIN1, GRIN2A, GSK3B, HRAS, KRAS, NRAS, UQCRC1, XYLT2, ZNF804A
